Paper: PMC3893570
Source: Rummagene, which extracts columns of genes from supplementary tables. Genes are given as human symbols even where the study used another organism, and not in the table's order.

Column: v1.xml-Table_1-Inflammasome
Genes (6): NLRP1 NLRP12 AIM2 NLRP3 NLRC4 NLRP6
